Paper: PMC11294602
Gene lists read by software from the paper's tables and supplementary files (Rummagene). Names were converted to human gene symbols, whatever the organism studied; row order is not kept.

Column: 41419_2024_Article_6939.nxml-Table_2-Target
Genes (6): SLC7A11, SOD1, ROS1, GPX4, GCLC, TXN
